Paper: PMC8114533
Source: Rummagene, which extracts columns of genes from supplementary tables. Genes are given as human symbols even where the study used another organism, and not in the table's order.

Column: 13046_2021_1965_MOESM10_ESM.docx-0-Protein_name
Caption: To further study the underlying mechanism by which MYLK**4**  Additional file 10: Table S4. The 10 osteosarcoma-associated genes in mass spectrometry experiment
Genes (11): ITGB1, RAC1, MYLK4, CDK1, PTK2, EGFR, MAPK1, CDC5L, RHOA, EP300, HSP90AA1
